Paper: PMC6825133
Source: Rummagene, which extracts columns of genes from supplementary tables. Genes are given as human symbols even where the study used another organism, and not in the table's order.

Column: 41598_2019_52143_MOESM5_ESM.xlsx-GO_0009987-Unnamed_1
Caption: were upregulated in Kitra-SRS cells compared to the primary tumour at fold changes >2, >**4**  Dataset 4
Genes (161): ST7 PPP3CC TOP1MT IGFBP3 BTN3A2 CDK14 PFN2 CCND2 CEP295NL CCNE2 CRAT RAD50 COL4A2 PLCG1 SCD5 ARPC1B FSCN1 TMEM259 DPP6 THSD7B ANGPT2 ADAM22 GJA1 RHOF SLC37A4 ADAMTS9 ITPR2 PLOD2 CDH11 NINJ2 APOBEC3C ADCY1 MAP3K1 SOX4 COL6A1 ICOSLG COL8A1 KDELR3 SEMA6A EPB41L4B ADAMTS12 POSTN DAG1 ERBB3 DNM1 PHF19 TXNRD2 LGR4 CERS1 HEY2 SYNGAP1 TMEFF2 FGF13 PDGFRA TUBG1 NDFIP1 MYEF2 HK1 SLC39A4 SOAT1 FAM20B CISH CYP2S1 SEMA3A ATP9A JARID2 TCTA PIM2 UBASH3B HCLS1 HOMER2 PI4K2A ADAMTS1 SOCS2 MGA TRIM2 OSGIN2 NOVA1 GAB1 SHROOM3 HBEGF SERPINB6 LNPEP S1PR5 PDLIM5 ARV1 GMFG ZDHHC12 LMNA CPT1A ARRB1 AMFR EFNA1 KIF13B TRIP6 CALB1 CAP2 NRP1 ADD3 TNIK PELI2 ADAMTS10 ATP8B1 MYO19 CDH2 EPHB3 TK1 LPP INPP1 DOT1L DPY19L1 FIGN F2RL1 BMP2 PDK3 ACSF2 DKK2 DOCK5 PGP PHACTR2 PPARD RAPH1 AURKA TNS3 COL6A2 TSPAN6 S100A13 FKBP5 DNAJC15 SFMBT1 CDK5 MYO5A AHCYL2 COQ10B ID1 ADI1 CACNA1A NREP CORO1C PSME3 TCF4 LPAR2 MMP16 FLI1 S100A10 CHP1 SRC LTBP4 PYCARD MAPK8IP3 TCF7L1 APOBEC3D NTN4 CYBA RAC2 SULF2 COL1A2 RAP2C TRIB1 SHISA9 CLIP4

Column: 41598_2019_52143_MOESM5_ESM.xlsx-GO_0008152-Unnamed_1
Caption: were upregulated in Kitra-SRS cells compared to the primary tumour at fold changes >2, >**4**  Dataset 4
Genes (102): DOT1L APOBEC3C PLPPR2 TBX3 RGMA MGA AFF1 PSME3 MMP16 PHF19 MTMR6 TFAP2A NOVA1 SYNGAP1 MLLT3 CELF2 RRM2 APOBEC3D RUNX1 TBXT S100A10 ATXN1 ARV1 TMEM259 PPARD C1GALT1 DPY19L1 PGP ZBTB8B MBTPS2 INPP1 HK1 NDUFA7 ACSF2 FLI1 PLPP1 S100A13 AEBP1 DBI USP38 GPAA1 NDFIP1 SFMBT1 DNM1 RBPMS LNPEP RAD50 PLCG1 DECR1 HCLS1 AHCYL2 BCL6 POLE4 ADI1 TRIB1 MRPL23 RNASET2 SORT1 TCF7L1 AHNAK PHGDH HEY2 TM7SF2 USP46 ADCY1 DHCR24 ID1 AK1 TRIM2 LIPG IDE BCL11A ACP2 BMP2 PLOD2 PRDM2 FBXO9 REEP6 SOAT1 ZDHHC12 TCF4 TK1 CRAT GTPBP2 EPAS1 PLRG1 CD68 CERS1 TOP1MT MARS2 SOX4 CPT1A SULF2 AK4 CLIP4 MAPK9 UBE2S MYEF2 COQ10B LIPA GATA3 PDK3

Column: 41598_2019_52143_MOESM5_ESM.xlsx-GO_0065007-Unnamed_1
Caption: were upregulated in Kitra-SRS cells compared to the primary tumour at fold changes >2, >**4**  Dataset 4
Genes (79): DOT1L APOBEC3C ID1 AURKA APOBEC3D HOMER2 ERBB3 TMEM259 OSGIN2 PRDM2 SEMA6A EPAS1 FIGN ATP2B4 SCNN1B TBX3 CLIP4 NKAIN1 SOCS2 DKK2 TXNRD2 IFITM1 TNIK BMP2 PPARD GMFG F2RL1 FTL MGA ADD3 ITPR2 TRIB1 GATA3 DUSP1 DNM1 RAD50 UBASH3B MYEF2 NREP CCND2 SULF2 MAP3K1 PFN2 AHNAK SHISA9 HEY2 PHF19 SLC30A4 SLC39A4 FXYD5 TCF4 TBXT SFMBT1 RHOF NDFIP1 PSME3 KDELR3 CCNE2 CISH LEPR PLCG1 TCF7L1 LGR4 RAC2 ARV1 SYNGAP1 SEMA3A CELF2 HBEGF FCGRT ATXN1 IGFBP3 MAPK9 PIM2 HK1 CALB1 ADCY1 CEP295NL SLC39A14

Column: 41598_2019_52143_MOESM5_ESM.xlsx-GO_0051179-Unnamed_1
Caption: were upregulated in Kitra-SRS cells compared to the primary tumour at fold changes >2, >**4**  Dataset 4
Genes (49): FSCN1 SCNN1B ANK1 SORT1 KCNJ8 SLC37A4 SLC7A1 OSBPL11 DPP6 NOVA1 SLC30A4 FTL CLIP4 KDELR3 LEPR SEMA6A MTMR6 MYO5A SLC39A4 RAP2C ATP8B1 NKAIN1 CD68 OSBPL6 RAC2 SLC25A10 ARV1 MYO19 EFR3B NDFIP1 NDUFA7 ARRB1 MAPK8IP3 HOMER2 SDC3 MCFD2 PPARD RHOF ATP9A ZDHHC12 LMBR1L RIN2 SLC39A14 SOAT1 DBI CD248 DNM1 SEMA3A REEP6

Column: 41598_2019_52143_MOESM5_ESM.xlsx-GO_0032501-Unnamed_1
Caption: were upregulated in Kitra-SRS cells compared to the primary tumour at fold changes >2, >**4**  Dataset 4
Genes (38): MYLK HAPLN3 COL6A1 PHACTR2 ID1 NTN4 DLGAP2 NREP ST7 HEY2 COL6A2 MEF2C RAP2C NOVA1 EFNA1 LTBP4 SULF2 UBASH3B PDLIM5 PPARD ARRB1 MMP16 RAC2 BNC2 TCF4 SCNN1B RUNX1 MYO5A SEMA3A SEMA6A ADAM22 HOXC13 ATXN7 PLCG1 CNN3 GATA3 TNIK ERBB3

Column: 41598_2019_52143_MOESM5_ESM.xlsx-GO_0002376-Unnamed_1
Caption: were upregulated in Kitra-SRS cells compared to the primary tumour at fold changes >2, >**4**  Dataset 4
Genes (20): ACER2 TCTA BTN3A2 GATA3 CLIP4 RUNX1 GAB1 TNS3 ULBP2 IFITM1 DPP6 UBASH3B IFI44 HAGH APOBEC3D FCGRT APOBEC3C PDGFRA ICOSLG ULBP1

Column: 41598_2019_52143_MOESM5_ESM.xlsx-GO_0050896-Unnamed_1
Caption: were upregulated in Kitra-SRS cells compared to the primary tumour at fold changes >2, >**4**  Dataset 4
Genes (17): IFITM1 MYEF2 MCFD2 CYP2S1 HLA-DPB1 PPARD SLC30A4 LGR4 NREP BMP2 UBASH3B PDGFRA GPX3 IRS2 RGMA TMEM259 SULF2

Column: 41598_2019_52143_MOESM5_ESM.xlsx-GO_0032502-Unnamed_1
Caption: were upregulated in Kitra-SRS cells compared to the primary tumour at fold changes >2, >**4**  Dataset 4
Genes (15): SEMA3A NTN4 GAB1 CLIP4 ATXN1 ADAM22 TBXT SEMA6A FGF13 LPP GATA3 COL6A1 TCTA COL6A2 PHACTR2

Column: 41598_2019_52143_MOESM5_ESM.xlsx-GO_0022610-Unnamed_1
Caption: were upregulated in Kitra-SRS cells compared to the primary tumour at fold changes >2, >**4**  Dataset 4
Genes (13): UBASH3B RAP2C NTN4 PCDHB14 POSTN PCDH18 PCDHB8 DAG1 CDH2 ANGPT2 CDH11 ITGAV TNS3

Column: 41598_2019_52143_MOESM5_ESM.xlsx-GO_0000003-Unnamed_1
Caption: were upregulated in Kitra-SRS cells compared to the primary tumour at fold changes >2, >**4**  Dataset 4
Genes (6): RAD50 LIPG MTMR6 ADAM22 CCNE2 TUBG1

Column: 41598_2019_52143_MOESM3_ESM.xlsx-fold_changes_2-Unnamed_12
Caption: in gene expression signatures between them were greater than differences between each sample (Fig. **2**)  Dataset 2
Genes (1578): ALG1 ACAT2 GOLIM4 STXBP1 RUMY1 LMBR1L PCSK7 SLC25A44 HECTD3 LRRC57 PHGDH ERBB3 R3HDM1 AAGAB BBIP1 SLC35D1 SGTA CLN8 BLOC1S6 OSGIN2 ARPC5 RNASEH2C SNX14 SNAP29 PRC1 CYC1 LDLR STIM2 TNIK SQSTM1 TLCD5 G6PC3 MRM2 ACER2 XPR1 BUB1 ADM NIN NCAPG GK5 ARHGEF9 RPS25 ATE1 RAF1 TXNDC16 PTGR2 LRP8 NFATC2IP CENPI MRPL40 BLVRB SFXN1 CIRBP GORASP1 SLFN5 POC1A TOP3B PLEKHB2 TSG101 TM7SF3 GMCL1 TDRKH CIP2A SCARA5 GPATCH4 GLCE TMEM214 SERPINB6 MRPS18A DCTN5 RHOF RNF11 PPP1R3B WDR18 SMURF1 C11orf98 CENPE CDCA5 AK4 TBX3 STRADA ACAD9 HAGH CDC45 MAP1S ZWINT NUSAP1 GABARAPL2 CYB5R1 HYLS1 H1-3 MEIOB MRPL58 CCN2 SFMBT1 CHAF1B WNK1 SNX4 SORT1 NDUFA7 BROX ADRM1 ASXL2 SPCS1 FNDC10 APRT NAA10 MCOLN1 KIFBP DCTPP1 KLHL11 ANXA7 UROD POP4 KIF22 WNK4 COX6C LMBRD1 COQ10B PDLIM5 PTPA PKN3 ST3GAL5 ATP8A1 ZBTB35 TMEM115 ANAPC15 PABIR2 RDH10 TRIOBP RPL22L1 PLOD2 CDK1 SNCA DUSP10 ASB1 EMC3 MRPL46 ABCB10 PECAM1 CLCC1 SRPK2 REEP4 SUV39H1 FOXRED2 PIK3CB SEL1L3 CDKN2A SHCBP1 NAGA PARD6B SPC24 TRPT1 PAQR3 CBR4 SLC23A2 TMEM60 KGD4 PCOLCE LAMTOR2 PIGM NR1H2 CFLAR ANKRD54 ERMP1 ECT2 GMFB SRD5A1 SBDS TNFRSF12A RNF115 KIF4A NADSYN1 HMGCS1 TRMU NPLOC4 TYW1 MCCC2 MTX1 IFNAR2 GPR37 RHOQ RDH11 UBE2J1 CDK9 RABIF LANCL1 GRK6 TANGO2 AMMECR1 CPSF2 YBEY NOC4L PPP2R5A PLTP PPP6R1 ATAD2 FBXL7 MAGEF1 GPRIN3 PLPPR2 KRAS GCNT2 DEPDC7 SLC25A23 STIL SPIN4 NACC1 TAX1BP1 CDKN3 URM1 DCAF6 KCTD10 RASSF5 SORBS3 TRAPPC4 UTP3 NUCB2 PRICKLE2 PLXND1 SPATC1L DCK ZBTB5 ARHGAP29 PNPO CCDC47 MCFD2 UMAD1 AP3D1 TECTA TRIM26 B3GLCT NAA60 RIPK2 SPNS1 TMEM14A PPM1G TMEM185A SLC35D4 C6orf136 CHPF MGAT4B PLCXD1 TRIM24 UROS CSRP1 EPAS1 LPCAT3 NIF3L1 BCL2L13 NRN1 RNPEP PRIM1 COX18 PFKP DERL1 YIF1A ARL6IP1 BRI3BP FZR1 RAP2C FLT3LG PTTG1 COL8A1 ABLIM1 SV2A MRPL27 DDX19B ZFP30 CRK TMEM64 ATP6V0C CKAP2L NHERF1 CXXC1 ARL6IP4 FBXL14 HMBS ABITRAM P2RX4 JAGN1 SLC15A4 RNF19A FYRD1 LRR1 MED11 SMPD1 THAP7 SLC39A14 SULT1C4 CDCA3 GRB10 GAS2L3 TMEM134 IFT80 SPOPL PHLPP1 NCAPH2 TMEM63B GALNT12 SHMT2 TTC39C ARHGAP21 OAZ1 TPRA1 LTAP1 HYCC2 KIF18B SMAD9 MTIF2 LCLAT1 PIGA GNA11 BAX CLOCK RCAN1 RUMY2 AKIRIN1 MOSPD3 ASIC1 TXNDC9 TIMM10 SFT2D3 SLC25A39 FANCI PHLDA1 GPAA1 ATPSCKMT ADIPOR1 LBR POGK CCNB2 RAVER2 CHST12 TMOD2 TACC3 PMM1 DPP6 ACP2 SLC26A2 CDKN2D GFM2 PIGX ITGA10 ACAD8 NDFIP1 DDTL MEA1 GOT2 RABGGTA ANGPT2 PLPP1 KPNA2 GLE1 MED29 EDEM1 COX17 TACC1 EMC6 REEP6 GPHRB SOAT1 COMT C1QL1 ST7 UBLCP1 COQ10A RUFY2 DUSP14 GGA1 ANKRD13A CMTM4 TGOLN2 CDK10 NDUFA2 FAM91A1 PPP1CC NEDD1 COLEC11 PPP2R1B SLC25A5 HS2ST1 PHF19 MOB4 RNASEH1 ISOC1 SERINC3 DCXR SCAMP3 DLGAP5 MOSPD2 LIN54 NDEL1 PTPMT1 CDC6 HEBP2 SGTB RRM2 TCAF1 DCPH1 MAP3K2 DPP8 DECR2 SLC52A2 IL10RB WDR37 TIGAR SACM1L COQ2 TMEM175 BCL7A SDR39U1 UAP1L1 E2F8 WASHC5 GPR107 DNM2 NSMCE4A CCDC186 VWA8 SLC16A1 CCNF ZNF267 FBXW5 ACLY SLC39A1 TUB MCC GOLM2 FDFT1 IKBKE CEP152 PEDS1-UBE2V1 NEK2 FAM199X SCAMP2 COMMD5 SOCS2 COX8A GET1 STRBP POLR2I RAB1B CALB1 HGH1 PIGF FBXO9 PDZD2 VAMP7 MANBA EZR ABHD14B PRPSAP1 KNSTRN MBD4 SLC38A12 MSN GMPR2 ENO1 ASB7 PGP PEDS1 SYNGR2 TP53TG3D BAG4 RNF141 HDAC9 CTNS NUP35 PI4K2B JADE1 SLC25A11 RAPH1 DDIAS RPRD1A IL6ST RAB30 GTSE1 ANK1 FAM13B DPM2 MPDU1 MYADM SASS6 GPC4 MAPK3 SMAGP KDM4C PSMD1 KIF5B DHTKD1 ATP8B1 UFD1 UBASH3B DNPH1 SMIM13 UBE2T GPATCH11 STC2 BAP1 SLMAP USP46 PPP6C CERS2 PREB CEP120 MRPL22 COMMD4 SLC9D1 TXNRD1 DMPK TMEM259 POMT1 MTHFD2 BOLA2B SLC25A4 TM7SF2 TRIM41 TMEM117 DEPDC1 SMUG1 SETD9 PIM2 AGPS ADGRE5 PIGO PHYH ATP6V0D1 RETREG3 DUSP1 RP2 SETD7 MOCS3 RHOG FAM219B UHMK1 POFUT4 ATP6V1C1 ALG2 AFF3 FUZ CALCOCO2 CAMK1G PBK MIA3 ORAI1 ATG9A LIX1L MYO5A UBE3C HYKK SENP3 ATXN2 SLC35A3 GPX3 ACAA2 ITSN2 PRPS1 GNAI1 NDUFV2 PECR UQCRFS1 CDC42SE1 NEK7 FIBP ADCY1 BAIAP2 NBR1 TCF19 RRAGD PPTC7 TANK MDM2 TMEM164 MCRS1 SLC7A5 DHCR24 PHKG2 UBL3 PSME3 PBX3 MRPS27 MAPK9 IL13RA1 TOR1AIP2 ST3GAL2 DPP7 FAM111B H1-0 BUD31 MOCS1 CPPED1 MAGT1 ELOVL6 SPIRE2 HAT1 SUN2 TADA3 DCBLD2 BCAT2 SLC2A14 FANCA KPNA1 B3GAT3 NAT14 UBE2M TROAP ACSL3 SRD5A3 NDUFA3 KCNK9 NDUFB10 PCDH12 RGS10 ENSA ST20-MTHFS MGAT4A RELCH CITED2 GPHRA SEC11A GOT1 DDA1 ACOT2 MGP SLC35A4 SLC26A11 NDUFS8 GEMIN7 OSTM1 RPS6KA3 USP15 SRPRA BOLA2 KAT2B RWDD2B TCEAL1 CDC7 DECR1 SLC20A1 MRPS11 SELENOI E2F1 DHPS TBC1D31 B3GALNT2 PSMC4 MFSD1 CAAP1 BLTP3A GLB1 SLC33A1 SYPL1 ATP13A3 NFU1 UST CXCL12 SLC2A3 TTBK2 MED21 CDK2AP2 SLC35D2 GPX4 SLC37A4 WSB2 MYO10 AURKA AK1 ATP6V0A2 DUSP9 NUF2 TMEM245 MAP3K12 ING3 VPS33A REEP5 AURKAIP1 GPR108 OSGEPL1 TIMM13 PCYT1A PGAP6 SHOC2 TAPT1 CENATAC ZDHHC16 EXOSC1 RAPGEF6 KLHL23 MSRB1 RBM3 ATP5F1C L3MBTL2 ARHGAP18 NECAP1 SLC71A2 C1GALT1 HRAS TMEM41B MRPL49 AAMDC TMX3 IL4R CDC14A KLHL27 GBA1 SPRED3 TSPAN31 GNPNAT1 VAMP1 STOM MBD2 EVI5 MRPL36 EMC2 SAMD8 NINJ2 PSPH CHCHD10 ACADVL GTPBP2 MAP1LC3B HPS3 G6PD TIMM17B DPYSL2 C6orf120 CNN2 NFE2L2 TMEM59L NDOR1 GAMT GPSM2 BPNT2 DRAP1 MCU COX11 H2AJ ZNF621 UQCC6 VMA21 MTUS1 ZNF75D KIF20A VPS25 CARHSP1 RGP1 FAM3C BZW1 TEX261 SERTAD3 ADAM9 GNB5 ERO1A TAF9B PLSCR3 DPY19L1 JTB VPS26C THTPA HBEGF PABIR1 PLCE1 PELI2 OLFM1 PCBP4 EP400 SAT2 POLA2 ARV1 HJURP DEGS1 ATF4 GPR137 GPS2 NUDT2 SHISA9 RAB4B WDR45 SPECC1 PDK3 ACTR3 GNAO1 ARCN1 CENPA HINT2 PDE4A TMEM128 SFXN3 NCAPD3 MIGA1 CISD1 HK1 AP3S2 RIF1 ABHD17A USP13 ASF1B TMED4 HYOU1 ADAT1 NDC80 ACBD5 DOCK10 GLYR1 EPPK1 SWI5 COMMD9 TMED8 ACOT1 TMEM141 CENPM GMPPA KCTD9 RSBN1L SLC7A6 TMED7-TICAM2 DLST PLEKHJ1 APOBEC3C SHC4 COPB1 MND1 ATP6AP1 PBDC1 ABHD17B INTS7 CLIP4 TDG CD151 SCNN1A PIP5K1A ABCD4 GSKIP CFL2 MRPL23 SETDB2 GMPR MLX IPMK PSENEN AHCYL2 FAAP100 RNPEPL1 PCMT1 RCBTB1 MYO1C APLP2 NCKAP1 MXD1 CREBL2 MMS22L PNPLA6 INPP1 DAG1 TCTA FAM234A MRPL4 CENPL PEX16 SRSF8 MPV17L2 SWAP70 ORMDL2 TKFC MARS2 SEMA3A TFAP2A TRIM52 ACY1 PPARA TTLL3 ANKH CACNG4 LRIG1 ATP6V1H TIPIN SPCS3 UGGT2 POMGNT2 SCG3 TMEM267 NEO1 CKLF ACSS2 MOB3A NUDCD2 UEVLD SCNN1B TECR S100A13 KDELR3 NR1D2 NAGLU RUBCN RECQL RASSF3 SPPL2B CDK5 CDT1 RICTOR NF2 STX17 TMUB1 BTG3 PDCD6IP FAM111A PLEKHA3 CHP1 MYEF2 TRIB1 NUDT12 AGPAT3 CNIH1 RNF14 RNF145 GJA1 TBK1 PSMD2 MED20 SLC37A3 HIPK3 SH3GLB2 EIPR1 SYNE2 VMA12 YEATS4 ARL2 TINF2 HMCES CCNB1 CD2AP RRM2B ARHGAP11B NETO2 CEBPG ATP6V0E2 SRA1 ITPK1 PPP3CC BMAL1 TRMT2B ADI1 HGS CDIPT CMTM6 FH TMT1A SLC25A33 PLK1 PPP1CB DOLPP1 CASTOR1 ARRDC1 PARP1 RASL11B MSANTD3 PRKAA1 MAN2A2 RPS6KB1 SCNN1G MAN2B1 PSMD11 GALNT7 LTBR ATP6V1D DNM1L CYCS PHTF2 LMBRD2 NAPA EBF2 MOSPD1 ERF SLC35B2 TM9SF1 SMAD6 DEF8 HSD17B12 MPC2 CERS1 CYREN FXN TUBB8 BSG TLE1 EFNA2 GATA3 PFDN4 CPT2 GINS2 IFT54 MUS81 TOR1AIP1 LEPR BIRC5 MTCH2 SURF4 DESI2 CORO1C APEH RAB43 ETFA PSMD6 SCD5 TBC1D17 ETFB DZIP3 SFXN2 RNF103 CCDC34 SLC35B1 SPRTN SHROOM3 ANKRD42 COQ7 DOCK5 RUMY4 CLIP1 ATP1B1 LIN7C GHITM SCD ATXN7 CORO1B DDAH1 KNL1 ZBTB38 GAPVD1 USP32 PAPPA CRH DNASE1L1 CDC50A WWC2 ALG3 BAG3 MANEAL MAPK1IP1L GYG1 DTL BAD APH1B TMEFF2 PNPT1 ZNRD2 LYRM2 CSNK1G2 CCPG1 ZNF429 MAP2K1 ACOX1 POP1 PI4K2A TGFBR3 UQCRC1 TOR1A ZNFX1 CAPNS1 OSBPL6 SLC38A1 TPP1 TM4SF1 PHACTR2 SCOC CRELD2 NUDT5 CLPTM1L SLC25A10 EAF1 IFRD2 SLC49A4 ZUP1 RNF167 WDR5B PIP4P2 ZHX1 S1PR5 CHMP2A MINDY3 PABIR3 SNAPC3 ARSB NR3C1 SLC30A4 GDE1 NRP1 PHKB S100A10 RFX5 SENP1 DESI1 ATG4D ABCF2 SLC25A22 RANGAP1 MYO19 CAMTA2 GRN PIP4K2C FIGN SCP2 ULBP1 PCBD2 RNF41 IREB2 RBBP8 TUBGCP5 CCND3 CDC23 SPATA2 FADS2 NAA40 ORC1 USP12 SLC39A3 ALDH9A1 MRPL34 OLFM3 HOMER2 DDB2 TAOK2 SHISA3 PSAT1 KIF14 ERI2 PPP2CA AP1G1 THEM6 SESTD1 TMEM138 ZFP91 DTD1 MCM5 SELENBP1 DNAJB12 SLC30A9 AIFM1 CDH2 SLX1A C18orf54 CLDN7 AMFR RNFT2 TMEM184B LXN RAD9A BNIP2 DOT1L APAF1 PHLPP2 SIRAL2 CD276 SERINC1 CRAT TMEM38B DENND1A LGR4 AIDA CPD TMEM9B STRADB RAB23 ATP6V1A C5orf22 HAPLN3 RTL8A HELLS YIPF5 NCAPH DNAJC3 GNPDA2 TIMM23 ALKBH6 MTMR12 TUBB3 GOLGA1 ZFPL1 DYNLT2B SLC71A1 SLC61A1 ANKRD52 HOXC13 CARS1 ADAM22 TTC31 MALSU1 ASNS MGAT5 ABHD12 CLTB ADD3 DNAJC24 LMNA SLC9A8 PEX12 SNRNP25 RTL8C LMTK2 MFSD12 SLC25A16 ZBTB7A APLP1 ULBP2 TFPT PRXL2C OSBPL8 TM9SF3 C7orf25 HSDL1 CHST11 FADS1 HACD2 APOBEC3F RELL1 LEPROTL1 H2BC14 SC5D YIPF6 HEY2 CARD19 RETREG2 BRCA1 PCSK5 TMOD1 CXXC5 INPP5K GNG7 GABBR2 PRR14 SLK ALDH7A1 DELE1 NAPG PYCARD SLC10A3 NPTN MGAT2 CLCN7 ALG6 PPP1CA HAX1 ARHGDIA CFAP298 MRPL14 ZDHHC12 AFF1 TNFRSF10D PLXNC1 ERVH48-1 SLC68A1 CCNE2 CCNDBP1 IMPA1 TACO1 F2RL1 PSMC5 ZNF799 SLAIN2 BAMBI MRPS16 PCDH7 TGFBRAP1 FAM120AOS KRT18 EIF2AK1 FAM20B BCKDK SCML1 FLRT2 SLC43A1 SRSF2 NSF CYB561A3 ZNF555 NIT2 ATG13 SIAH2 TOM1L2 L2HGDH KTN1 MINPP1 NAAA NR2F6 JKAMP CYSTM1 SPAG9 UQCR11 LIPG ZDHHC13 MEPCE PDE12 PPP2R3C NDC1 RPS6KB2 SPHK1 DDT TRPC1 ZNF852 SENP5 JMJD4 MBOAT7 SSH2 PNP CLCN5 SLC19A2 TSNAX METTL23 CASP3 PAQR4 B4GAT1 PDZRN3 MRRF MXRA7 TUBG1 ESCO2 PAPSS2 LPAR6 TIMM17A FDPS SGO2 ITPR2 TAF5 CENPN STX2 CTSA HCFC1R1 POP7 HINT3 PSME1 IFRD1 TBC1D8 KLF9 MRPS25 MBD3 ARHGEF12 RAB3A DNAJC30 C2orf68 RAB11FIP1 NME3 ARAF CALM1 POLR3K ITGAV USP6NL ZKSCAN5 KRABD5 MBTPS2 MIEN1 TES MED16 XPOT SMARCD2 GPR137C CAPN1 CCNYL1 CISD2 CHKB RAB3D POGLUT1 BACH2 KIF13B ELOVL5 TIMMDC1 RANBP3L PTS TMEM184C DBI SLC4A7 NTN4 UBE2K S100A11 SNX13 CCNE1 ANKRD13C USP38 CCNA2 ANXA2 RFK SLC26A6 DDX39A SLC11A2 SLC39A9 NCAM1 MRPL28 RPAIN AMOTL1 SLC35F6 PIGS DZIP1 GSR RTN3 MTMR6 ID1 TXNDC15 MCM6 TUBG2 AREL1 ABCD3 PMM2 TP53TG3B RABGEF1 SOCS4 STT3B CBX7 H2BC26 CYP2S1 CLPTM1 FAABTP AKT1S1 ACTR1A WARS1 ARPP19 RAD23A SAR1B CCDC144A IDE NIPA1 ARK2N HGSNAT KDM2B TRAPPC2 F2R MADD BORCS8 TMEM109 TANC1 GLA POLR3B TK1 PSMD8 LEO1 POLR2E ATP5F1D EDEM3 DSCC1 ZNF664 TRIM2 ARPC1B TMEM87B SOS2 CDKN2AIP AIMP2 TLCD3A CCP110 EFR3B MAP3K1 CDK7 PIGP ACD NID2 BIVM PCLAF ABHD6 BPGM VKORC1L1 DBP LRRC8D CSRP2 MAMLD1 METTL5 METRN TP53TG3C RMND5B KMT5C FAF2 MELK TALDO1 NMD3 BUD23 PLPP6 FXR2 ABHD13 TMEM129 FAM174A MICB PCDHB8 FAM241A PSMG2 MMD IDI1 FEN1 KIAA1191 SENP2 TPD52 TUBB4A YIF1B CALM2 UBA5 TOR1B CPT1A DCPS PIAS3 ZDHHC3 RTN4 PYM1 POC1B RNF6 SPRYD7 FUNDC1 CORO2B VANGL1 RFC2 PRDX3 HACL1 TLE4 EXOSC8 UBE2S PTPDC1 SIDT2 DDX21 RRP36 SNAPC2 ADAM15 KLHL15 IFNAR1 SLC12A2 SPRYD4 ZNF385D CNNM2 EPM2AIP1 SLC35E3 NDUFAF3 SLC7A1 PLRG1 LMF2 NFIC RAB14 ZBTB11 TEAD1 RAB21 TADA2B PITPNA ACADSB RUMY3 PIN1 HSPA14 CDC25C TUBB4B WDR19 WDR55 NDUFB1 TMEM50B ESYT1 TOE1 CEP55 WDR76 HIGD1A BASP1 APOBEC3D ARG2 MYEOV HMMR MFSD11 UBR7 BUB3 ID2 MOGS CDC20 ERCC3 GRPEL2 INCENP DKK2 TXNRD2 ALS2 PRKCD DNAJC1 MIER3 CNNM3 CDKN2C ETF1 PRADC1 APOOL ATL3 TUBGCP4 NXT2 PTPRK

Column: 41598_2019_52143_MOESM3_ESM.xlsx-fold_changes_4-Gene_Symbol
Caption: in gene expression signatures between them were greater than differences between each sample (Fig. **2**)  Dataset 2
Genes (268): COMMD4 ARPC1B ZNF385D PHLDA1 TFAP2A LGR4 OSBPL6 HEY2 SLC37A4 TM7SF2 F2RL1 SLC7A1 ULBP1 UMAD1 CITED2 ANGPT2 SOCS2 FIGN PLPPR2 C1QL1 CYSTM1 SLC7A5 AMFR CAPN1 DNPH1 ECT2 PSME3 MAP3K1 GOLIM4 STOM PYCARD FEN1 CCNE2 ADCY1 SHROOM3 AHCYL2 TP53TG3D TK1 AFF1 ANKH TTC39C TRIB1 DOCK5 TDRKH INPP1 TM7SF3 MYO5A TM4SF1 ST7 AURKA IFNAR1 APOBEC3D EFR3B IFRD1 RHOF PTPA ERBB3 RRM2 SV2A RUMY3 RAPH1 DUSP1 MBOAT7 EDEM1 UBASH3B FAM111B TXNRD2 RTN3 MBTPS2 PDLIM5 ERVH48-1 CYP2S1 SESTD1 SLC35F6 SLC16A1 TRIM2 BASP1 TPD52 ARV1 MTUS1 FUZ DHCR24 ZDHHC12 GPR137 NEK7 GATA3 MRPL23 DOT1L CDCA3 PLCXD1 USP38 CYB561A3 UBE2S ABHD17A PHACTR2 ATG4D HOMER2 PAQR4 CORO1C TMEM259 CHP1 SYNGR2 LMBR1L TECTA LMBRD2 FAM241A SIDT2 STT3B LPCAT3 RAP2C BAMBI RNFT2 SCD5 DAG1 ACY1 DKK2 UBL3 SLC30A4 EPAS1 HK1 NDUFA7 ITPR2 NDFIP1 PLRG1 SPRYD7 APOBEC3C CDH2 SCNN1B GPAA1 GTPBP2 S1PR5 PELI2 PGP CSRP2 PI4K2A SFXN3 SOAT1 COQ10B NID2 MARS2 TMEM9B SPIN4 KRT18 DNAJC1 CCNDBP1 LRRC8D PCDHB8 PHF19 PAPPA FADS1 ATP8B1 S100A13 IDE MCC MAPK9 REEP6 KIF13B HBEGF ACER2 OSTM1 ATXN7 DPY19L1 CYREN CPT1A TCTA SETD7 SLC39A14 ADM ACP2 PGAP6 PHGDH PDK3 TMEM175 S100A10 ADI1 MMD NINJ2 CCDC34 CRAT RNASEH2C NIPA1 AK4 NRP1 HMMR GPC4 RWDD2B KDELR3 TGFBR3 RELL1 PRICKLE2 MOSPD1 TES SLC25A44 RUMY4 GPRIN3 TUBG1 CALB1 SERPINB6 COLEC11 ADD3 LMNA GJA1 LIPG CDKN2C CXCL12 MMS22L ULBP2 MOSPD2 FAM20B NTN4 MANEAL PLOD2 GALNT7 C1GALT1 UST AMMECR1 GPX3 HAGH COL8A1 ADAM22 PIGS MCFD2 CLIP4 PECAM1 CNNM2 PLPP1 MYEF2 PABIR2 USP46 FAM174A GAS2L3 LEPR ITGAV DPP6 ANK1 DBI ATP5F1D ARHGAP29 NETO2 SHISA9 CRH OSGIN2 SLC25A10 SFMBT1 ID1 PIGX CERS1 TBX3 DECR1 NCAM1 MAMLD1 PIM2 CDK5 SEMA3A TMEFF2 MYO19 TMED8 FBXO9 TMEM164 PPP3CC HAPLN3 TNIK MTMR6 SORT1 ISOC1 HOXC13 AK1 PIN1

Column: 41598_2019_52143_MOESM3_ESM.xlsx-fold_chages_8-Gene_Symbol
Caption: in gene expression signatures between them were greater than differences between each sample (Fig. **2**)  Dataset 2
Genes (78): SORT1 CYB561A3 TBX3 GPRIN3 CYP2S1 F2RL1 ANGPT2 DKK2 STT3B CRH PAPPA UST NRP1 EPAS1 MCC OSBPL6 PHLDA1 PHGDH MYEF2 KRT18 AHCYL2 ISOC1 COLEC11 DUSP1 SERPINB6 BAMBI GATA3 TMEM164 IFRD1 NETO2 ACER2 AFF1 GPX3 SOCS2 DPY19L1 PHF19 CDH2 SCD5 LIPG SLC30A4 TMEFF2 SCNN1B ULBP1 HBEGF TM7SF3 CSRP2 S100A13 LRRC8D SEMA3A ERVH48-1 MAMLD1 CXCL12 PDK3 TPD52 EDEM1 NCAM1 APOBEC3D CALB1 CPT1A PLPP1 TGFBR3 NINJ2 GJA1 COL8A1 GOLIM4 DHCR24 TRIM2 ADI1 HEY2 LGR4 ITPR2 MTUS1 PCDHB8 TES LEPR ERBB3 TM7SF2 PDLIM5

Column: 41598_2019_52143_MOESM4_ESM.xlsx-fold_changes_2-Unnamed_12
Caption: between each sample (Fig. 2d, Supplementary Fig. S1). The transcriptome analysis showed that 1625, 27**3**  Dataset 3
Genes (733): FBN2 RUNX1 PWP2 PHLDB1 SSU72 BCL6 CCNL2 TBXT AFDN NPAS2 UTP11 HIP1 UTP25 KCNJ8 FAM217B ST6GAL1 CUX1 EFNA5 GABBR1 IGFBP3 KMT2C IDH2 FLI1 PARK7 NPIPB6 SZRD1 KDM1A POLE DNAAF9 PHF20 CACNA1A SCARA3 H4C13 HMGA1 BBS9 MED13L CD72 EIF4G3 FAT1 PBX2 RHOJ ZNF438 FOXJ3 POLR1H NOTCH1 NPIPB9 ZNF418 FGD6 NPTX1 VASH2 TCEAL9 NCOA6 P4HA1 NBPF26 MARK4 LRBA RAC3 EMP2 MTSS2 FBN1 PCDH18 RAI14 NPIPB4 LSP1 PTP4A3 PEAR1 ZNF608 SPSB1 AKR1B1 FNDC3A MBTD1 COMMD10 TMEM47 SH3BGRL BRPF3 EFNB1 ATXN1 SYF2 SMO THG1L PARP6 TEAD2 SPATS2L SLC1A3 CDC42BPB NCOR2 CSF1 CAT ERRFI1 RTN4R TATDN1 ADGRL1 WDR41 ZNF713 NLN TRRAP BLCAP PPIH RGMA RBBP4 KDM4A CHML RPAP2 MBD5 NBPF1 ZNF70 YTHDF2 SLC25A24 NPIPB11 CELF2 AGAP9 ZFP36L1 POLR2A MARF1 ELK3 ACSF2 TNRC6B CDC42EP2 ARRB1 PRKAR1B TARBP1 LARGE1 BACH1 POSTN PGAM5 GPNMB IFT52 PLCG1 JAZF1 RESF1 HUWE1 ITPA NPIPA7 BCL11A TMSB10 PRRC2B DPYSL4 SMARCA4 PSMB2 FZD1 ZNF738 NUDT3 SEMA6A NIPBL NAB1 TENM3 CRAMP1 PRH1 EIF2AK4 TNRC6A ARL10 ZNF219 MPPED2 BPHL PCDHB14 ZNF197 KCNMA1 NOTCH2 FMNL2 ABL1 WSB1 QKI NUDC CYBA ERI3 HEATR1 CACNA2D2 LPAR2 EID1 CP PJA1 FNBP1L FABP5 BTN3A2 KANSL1 NAMPT RPL9 SIRT5 ZNF362 TCF7L1 RAB3IL1 TNIP1 HS6ST1 GOLGA8A EPHX1 PPP1R18 FCHSD2 JARID2 NIFK ACO1 FJX1 H6PD NPIPA3 NBPF14 MLLT3 ZNF236 DLGAP2 KDM2A MTOR CAPN2 MFGE8 NOVA1 ZNF280D ECHDC1 CAP2 IL17RD TSC22D1 NBPF19 CBFA2T2 GTF2IRD2 CAD YPEL3 GMFG CCSER2 EIF3I PBX1 ASTN2 SH3BP2 NPR1 PTN MT1B SH3BP5 CHD7 HLA-C GAB1 PODN ESF1 DCP1B COPG2 MAPKAPK3 UBIAD1 SNRNP200 ACACA SHC3 PLOD1 NAA20 DUSP4 MARCKSL1 NPM3 HYI CALHM2 FLNB PTPN5 CDC26 SMARCC1 RCC1 CLSTN1 KSR1 PROX1 IFI44 TAGLN2 POGZ INTS15 AKAP12 LBH DLG4 SAT1 VGLL4 APOC1 FAT4 GSTM3 NBPF12 LPP CAMK2D ADAMTS10 PPP6R3 CREBBP BCHE PTPRF KIAA1958 TBCK MYLK SLC2A1 TSC2 LASP1 L1CAM ZFHX3 DAPK1 PON2 CYB5R2 FHL3 STARD13 CISH PTGFRN MACF1 ZNF880 CHMP7 CNN3 MEGF8 EPHB4 FTL UNC13A RIN2 ENTPD6 KANK1 SLC29A4 SELENON RFX7 LAPTM5 MSRB2 LTBP4 GP1BB SCMH1 NEK6 FSCN1 TLL2 LY75-CD302 CCND2 YAP1 TOP1MT ADAMTS12 TGFBR2 EIF3D MT2A FLT4 IRS2 HS3ST5 CALML4 RCC2 RPS14 IGSF9B SFPQ NOL9 ATF7 MYC PDLIM1 COL1A2 TRAM2 EPB41 PLXNB2 XYLT1 MED12 ARRDC3 CAMTA1 TRPS1 MPDZ GRAMD1A AGO2 FCGR2C CHD9 ANKRD17 LRP1 RPRD1B NREP TRIP6 IQCK TOP2B AGAP6 P3H1 DUSP6 MN1 HLA-DPB1 CTSL CEP295NL CD68 TRO RSRP1 OR2T34 DHX35 GPR3 ANKRD36C WASF2 NBPF9 RPS10-NUDT3 P4HA2 EXOC6B MAPK8IP3 HDX CD248 REL NPIPB3 NISCH MDK PRR14L CPSF1 BCORL1 SMG6 RNF122 KDM5B TTLL4 PRXL2B HIVEP1 RFLNB SLC43A3 GSTM2 SLFN12 NPIPA2 FYCO1 NECAP2 PFN2 NKAIN1 DLGAP4 NID1 TMEM131L PIK3C3 SPRY2 ZBTB8A MTRF1 MEAK7 H4C4 PITPNC1 PRMT2 BTN3A1 ZNF518A CDC42 EEIG2 NPHP3 PGRMC1 TANC2 RPL10A EHMT2 IFNGR1 EVL TGFB3 MGA TYROBP ASAP1 OTUD3 SNX16 UACA BLTP1 USP24 APOE PER3 WNK2 CD63 RPS6KA2 MAGED1 GPRC5B DNAJA4 RFXANK CCNJ SIPA1L3 ADAMTS1 ZNF337 SLC5A3 SPTBN1 ATAT1 EPHB3 HCLS1 RNF213 CEP170 PCDHB5 LZIC TMEM119 POLE4 MYORG FKBP4 DENND2A NPIPB5 NPIPA8 DNAJC15 ANKRD36 ADAMTS9 PPP4R1 EPHA2 IFITM1 FGF13 UBE2E3 NPIPA5 OR2T29 PDGFRA ZBTB40 SOX4 TGIF2 NPIPA1 ARID2 TBC1D2B ARID1A PTBP2 HIPK2 DYNC1H1 MAP1B TMEM50A PABPC4 RBPMS AGO3 GNB1 PLD3 PLP2 RPL11 APOD RLF PFAS ZNF91 CCDC7 AMACR BCAM FGFR1 PCDHB7 OSBPL11 EFNA1 HSPA2 LYPLAL1 NBPF10 LRRC47 LDLRAD3 NBPF11 GSTA4 PGM1 USP48 COTL1 LSM2 UVSSA ATP2B4 NKG7 THSD7B MARCKS ZNF182 ANTXR2 TNS2 RCN1 MEAF6 ADGRB1 RASA4 SNRPB2 BLMH BNC2 DENND4A THRA TIMP1 RAD51B JUP ECHDC3 DLG5 RRBP1 BLID HEBP1 JAM3 TMEM65 PLGLB1 BCL2L11 CDH11 MDN1 ZNF423 OR2T3 TMEM255B DFFA TTC28 MT1X CDK14 SULF2 PCDHB6 TRIM22 TLE3 MTCL2 NFIX SPEN BMP2 RALGAPA2 LNPEP RPL22 PROCR LAMA4 MACO1 B4GALT2 PIK3CA ZMYM4 RCN3 PITHD1 PIP4K2A SDCCAG8 EMP3 RAI1 NBPF20 LIPA TNRC6C HUNK ZNF254 BEX3 CD81 ZBTB8B FGD1 CALD1 ZMAT3 ISLR ASCC3 GAS2 FHL1 ERG GBA3 OPHN1 SLC44A2 SPRED2 HSPA1B ANKRD50 ARHGEF2 TTYH3 ABHD16A JMJD1C B2M ST3GAL3 DDX6 ALMS1 FLNA SPIDR TNS3 TCF4 MSC TNFRSF10A CRLF3 KIFAP3 FBXO44 SLC12A7 SRC DUSP22 GYPC IGF2BP2 KLF7 DNMT3A CMTM7 RPL39 BIN1 RPL7 FCGR2A UBE2L6 FBXO42 HMGA2 SESN2 PRKCZ IFI16 TMTC2 RGS16 EP300 FCGRT PPARD SLC9A1 TBC1D16 INTS11 DNAJC8 CPNE2 COMMD6 ZNF639 CTNNBL1 RNASET2 PDE9A HERC2 ARHGEF40 COL4A2 HLA-F YBX3 SIRPA RXRA MT1G SRPX2 BTBD9 PPP1R14A AGO1 FXYD5 PHC1 SF3A3 MEF2A ALDH1A3 NDUFS5 TGIF1 WSCD1 NRG1 CPXM1 ZNF428 PRKD2 GMDS MT1A ZFP36L2 FKBP5 ARHGEF10 ERGIC3 FARS2 ITM2C RNF24 SDC3 PRKDC TAF1 HSPA1A OR2T5 NPIPB8 ANKRD36B CFH ALX1 LIFR PIK3R1 KCTD1 IRF2BP2 AEBP1 RAC2 UBTD2 CLCN6 YEATS2 COL6A2 PUM1 TP53I11 SRSF4 AHNAK SETBP1 PLEC WIPF1 ATP9A JMJD8 EPB41L4B ELMO1 ASH1L CYTH3 AGRN DNM1 HIC1 ICOSLG TSPAN6 ASXL1 INPP5D SYNGAP1 MMP16 EHD2 NHSL1 RAD50 RIOX2 ICAM1 H2AC15 GARNL3 ZDHHC18 PPT1 NAIP MEF2C TPMT SPARC UTRN PRDM2 GNAS COL6A1 TRIO DBN1 SLC39A4 ZFP36 SP110 FNDC5

Column: 41598_2019_52143_MOESM4_ESM.xlsx-fold_changes_4-Gene_Symbol
Caption: between each sample (Fig. 2d, Supplementary Fig. S1). The transcriptome analysis showed that 1625, 27**3**  Dataset 3
Genes (197): TNS3 RIN2 ARID1A SLC25A24 DNM1 AEBP1 IFITM1 TRIP6 GYPC NPTX1 TYROBP EMP2 CCND2 RAC2 RFLNB RUNX1 YPEL3 POSTN ZFP36L1 LTBP4 EPHB3 FHL3 NOVA1 RNASET2 SULF2 AHNAK SDC3 HLA-DPB1 BNC2 HCLS1 LZIC CD248 ADAMTS1 GARNL3 PCDHB14 MYLK EEIG2 GSTM2 LRP1 SELENON MLLT3 FLNA ATXN1 ATP9A DNAAF9 ANKRD36B LNPEP FTL ADAMTS10 FBN1 SLC39A4 MYORG AGO3 SLFN12 IL17RD COL4A2 CSF1 TCF7L1 TSPAN6 FAT4 ICOSLG ZNF182 CYTH3 CYBA FKBP5 GPNMB MARCKSL1 GP1BB PCDH18 MEF2C RBPMS OR2T29 ASTN2 MGA PTGFRN LPAR2 DAPK1 ABL1 FHL1 RAD50 COL6A1 SRC BCL6 ADAMTS9 MN1 ZNF608 RAI14 ADAMTS12 TOP1MT LPP RRBP1 LIPA SH3BGRL MDK PBX2 ZFP36L2 PFN2 JMJD8 SETBP1 JAM3 KDM1A PPARD BCL11A FABP5 DLGAP2 EMP3 COL1A2 POLE4 ANKRD36 TMTC2 FNBP1L SLC43A3 CAMK2D FBN2 NREP GSTM3 MFGE8 RCN3 PLP2 DNMT3A CDH11 CMTM7 FSCN1 ARRB1 ISLR SYNGAP1 PRDM2 MPPED2 GAB1 DNAJC15 CDK14 FXYD5 LSP1 ZFP36 IRS2 SOX4 INPP5D SEMA6A EPHX1 CELF2 EFNA1 OR2T5 CISH NAIP FCGRT APOE GMFG THSD7B JARID2 HIPK2 EPB41L4B TBXT COL6A2 BMP2 CALD1 SPTBN1 FLI1 ARRDC3 CYB5R2 MAPK8IP3 ATP2B4 TRPS1 CNN3 MMP16 IGFBP3 PTN PDGFRA BTN3A2 RGMA KCNJ8 LAPTM5 TMEM47 SLC2A1 CACNA1A RCN1 GPRC5B CCSER2 NKAIN1 CPXM1 FGF13 TCF4 GAS2 CD68 IFI44 ACSF2 CEP295NL PTBP2 ZBTB8B NPAS2 MSC SFPQ OSBPL11 FAM217B AFDN CAP2 PLCG1 RNF24

Column: 41598_2019_52143_MOESM4_ESM.xlsx-fold_changes_8-Gene_Symbol
Caption: between each sample (Fig. 2d, Supplementary Fig. S1). The transcriptome analysis showed that 1625, 27**3**  Dataset 3
Genes (77): PCDH18 NOVA1 PTGFRN HIPK2 FKBP5 MLLT3 FSCN1 APOE CD248 ISLR SFPQ PTN RBPMS ATP9A FAT4 FABP5 TCF4 BCL11A PDGFRA CDK14 DNAJC15 GYPC TYROBP CNN3 CD68 FBN2 COL1A2 LAPTM5 RGMA SETBP1 COL6A1 JAM3 CCND2 DNMT3A ARID1A SH3BGRL GMFG RCN3 MN1 POSTN SLC43A3 ZBTB8B PLP2 POLE4 TBXT ADAMTS9 SULF2 RIN2 MMP16 ANKRD36 NKAIN1 IRS2 MDK ZFP36L1 ADAMTS12 HLA-DPB1 RUNX1 BCL6 FBN1 LIPA THSD7B ZNF182 CDH11 TRPS1 SEMA6A EMP2 GAS2 FHL3 CSF1 CAP2 COL6A2 AEBP1 DLGAP2 NPTX1 AFDN ATXN1 CPXM1
